Gene lists read by software from the paper's tables and supplementary files (Rummagene). Names were converted to human gene symbols, whatever the organism studied; row order is not kept.

Genes (9): ACACB, CD36, GYG2, GPAM, NEGR1, AQP7, ITGA7, ADIPOQ, HOOK2
Column: main.pdf-6-Gene; main.nxml--Gene
Caption: to recognize possibly relevant genes that might have been overlooked using the other methods. **Table 3**  The 13 PFA genes comparing adipocytes and ASPCs (threshold = 0.5) compared to their rank according to Seurat analysis using DESeq2, Wilcoxon Rank Sum test, and Student’s t-test, respectivelyGPAMACACBCD36AQP7LIPE-AS1ITGA7NEGR1GYG2DIRC3MALAT1HOOK2ADIPOQAL356479.1

Paper: PMC10276237
